Paper: PMC9246677
Gene lists read by software from the paper's tables and supplementary files (Rummagene). Names were converted to human gene symbols, whatever the organism studied; row order is not kept.

Column: jvms-84-734.nxml--Gene_symbol
Caption: Oligo 7 software (Molecular Biology Insights, Colorado Springs, CO, USA) and are presented in **Table 1**  Primer pairs used for real-time PCRGAPDHRIL10IL4IL17ATGFB1IFNGTBX21RORCGATA3FOXP3
Genes (10): FOXP3, GAPDH, GATA3, IFNG, IL10, IL17A, IL4, RORC, TBX21, TGFB1
